Paper: PMC7611799
Source: Rummagene, which extracts columns of genes from supplementary tables. Genes are given as human symbols even where the study used another organism, and not in the table's order.

Column: v1.xml-Table_2-Gene_symbol
Genes (24): ADH1B AKR1C1 BBS7 C14orf180 CMBL COL12A1 DAAM1 DKK3 EMC3 ERAP2 FABP4 FOXL2 FZD7 GSTM5 IGFBP6 IGSF10 IL17D IRS2 ITGBL1 MFAP5 PLCB1 SFRP4 TGFBR1 WNT5A

Column: v1.xml-Table_3-Gene_symbol
Genes (18): AIF1 BCL11A CD28 CD300A CLEC11A CTSC IFI16 IFNAR2 JUN LYZ PTPRC SGK1 SLC20A1 SLC22A16 SLC2A14 SOCS3 ST8SIA4 THY1
